Gene lists read by software from the paper's tables and supplementary files (Rummagene). Names were converted to human gene symbols, whatever the organism studied; row order is not kept.

Genes (44): C8A, GLYAT, UPB1, CYP2C18, MTTP, SLC38A3, CYP39A1, CYP2C8, CIDEB, CYP8B1, F12, GCGR, MBL2, GJB2, PGLYRP2, NR1I3, ITGA2, FAAH, BAAT, AGMAT, SLC27A5, HAAO, CYP1A2, GCDH, FTCD, ADH4, C8G, CYP2D6, CDA, NUDT7, GLYCTK, PPARA, F13B, MSRA, ALDH8A1, SC5D, BDH1, HRG, HAO1, PIPOX, SLC22A7, SPP2, RTP3, ABCC6
Column: v1.xml-Table_1-Symbol

Paper: PMC9762158
